Paper: PMC5309341
Source: Rummagene, which extracts columns of genes from supplementary tables. Genes are given as human symbols even where the study used another organism, and not in the table's order.

Column: ijo2016188x1.docx-0-Unnamed_2
Caption: Click here for additional data file
Genes (82): PLIN2, LEPR, CREB5, SLC27A5, ELOVL5, LEP, SCARB1, DAGLA, PNPLA2, ABCG1, ACSL3, MGLL, SCD, APOA4, LIPG, LIPC, FADS1, SOAT2, PPARG, ACAT2, ELOVL1, PLA2G2A, FABP7, LDLR, SREBF1, ABCA1, ADIPOR1, FABP4, CREB3, PTAFR, APOA1, SLC27A3, MSMO1, CD36, VLDLR, SLC27A1, GPIHBP1, ELOVL4, HMGCS1, DAGLB, ACAT1, CPT1A, PLA2G7, LPL, CYP1A1, S1PR3, ELOVL3, ADIPOQ, SLC27A4, PPARA, SOAT1, SREBF2, SLC27A2, ELOVL2, CES1, SLC27A6, ELOVL6, ACSL5, PLIN5, LSS, GOT2, CREB1, APOC3, FABP3, LIPE, ABHD5, ADIPOR2, PLIN1, APOA5, APOC2, FABP1, EBP, APOE, S1PR1, FTO, NSDHL, APOM, ACAA2, PLIN3, ELOVL7, HMGCR, PPARD

Column: ijo2016188x1.docx-2-Housekeeping_gene_HKG
Caption: Click here for additional data file
Genes (34): TUBB, CYC1, ATG4B, TRADD, ANGEL1, TNIP2, PPP1R10, WDR45B, HPRT1, SDHA, INTS15, NEK9, PGK1, RNF220, RING1, RPL30, UNC45A, TBP, HAUS2, KCTD2, PPIA, YWHAZ, TOP1, PAIP1, ZNF101, SMARCD1, GUSB, CLTC, ZC3H10, OAZ1, POLDIP3, VPS18, GAPDH, KIAA2013

Column: ijo2016188a.nxml--Gene
Caption: pre-pregnancy BMI, namely ATGL (PNPLA2), FATP1 (SLC27A1), FATP3 (SLC27A3), PLIN2, PPARG and CGI-58 (ABHD5) (**Table 2**)  Effect of maternal obesity on genes implicated in placental lipid storageATGLCGI-58FATP1FATP3PLIN2PPARG
Genes (5): PNPLA2, PPARG, SLC27A1, PLIN2, SLC27A3
